Source: Rummagene, which extracts columns of genes from supplementary tables. Genes are given as human symbols even where the study used another organism, and not in the table's order.

Genes (11): NSUN3, ALKBH1, DNMT3A, TET1, NOP2, DNMT1, TET2, DNMT3B, TET3, NSUN6, TRDMT1
Column: 6632205.f3.txt--m5C
Caption: Supplementary Table S2: the details of m5CRlncRNAs  Click here for additional data file

Genes (17): NSUN4, NSUN2, TRDMT1, DNMT1, TET3, ALKBH1, DNMT3A, NSUN3, ALYREF, NSUN6, NSUN7, TET1, DNMT3B, YBX1, TET2, NSUN5, NOP2
Column: 6632205.f2.txt--Gene
Caption: Supplementary Table S1: the list of m5C genes  Click here for additional data file

Paper: PMC10116225
